Paper: PMC11798750
Gene lists read by software from the paper's tables and supplementary files (Rummagene). Names were converted to human gene symbols, whatever the organism studied; row order is not kept.

Column: JCMM-29-e70390.nxml-TABLE_2-Gene_type
Genes (33): ABCB11, ABCC3, AFP, AOPEP, ASGR1, CEBPA, CXCR4, CYP2A6, CYP2B6, CYP2C19, CYP2C9, CYP2D6, CYP2E1, CYP3A4, CYP3A5, CYP3A7, CYP7A1, FOXA2, GATA4, GSTP1, KRT7, KRT8, NR1I2, SOX17, SOX9, SULT1A1, SULT2A1, TAT, TTR, UGT1A1, UGT1A6, UGT1A9, UGT2B7

Column: JCMM-29-e70390.nxml-TABLE_4-Protein_name
Genes (14): ABCB11, AFP, ALB, ANO6, APOB, CPS1, CXCR4, GLUL, HNF4A, KRT18, SERPINA1, SLC10A1, SOX17, TTR
